Source: Rummagene, which extracts columns of genes from supplementary tables. Genes are given as human symbols even where the study used another organism, and not in the table's order.

Genes (30): CMTM8, ACOT7, F13A1, SPINK2, CRELD2, UCK2, KMO, FCRLA, GSTK1, PLXDC1, LRRFIP2, IFITM5, RNASE6, HMGN3, PALLD, CLEC4G, H2AZ2, FCHO1, CD163, DAPK1, HCAR2, AHCYL2, QPCT, PRKD3, P2RY10, TTC39B, ARHGAP26, DCSTAMP, CYP2S1, PIGX
Column: mmc1.pdf-29-1190002A17RIK
Caption: Document S1. Figures S1–S6, Tables S1–S3, and Supplemental Experimental Procedures

Genes (41): LAMP1, CCN1, HSPA1B, LAMP2, CD79B, HLX, HPGD, MEF2C, IGF1, LST1, IGFBP4, IL10, LMNA, IL10RB, ID3, MMP12, H3-3B, CXCL9, MAFB, LY96, HEBP1, HS3ST3A1, CITED2, SMAD3, MMP13, KRAS, ITGAL, IL10RA, CD93, JAG1, KLF2, IRF8, CLEC4D, HSD11B1, HES1, ITGB5, NDST1, LY9, MERTK, MMP14, CXCL1
Column: mmc1.pdf-32-GPR65
Caption: Document S1. Figures S1–S6, Tables S1–S3, and Supplemental Experimental Procedures

Paper: PMC3666057
